Paper: PMC4921118
Gene lists read by software from the paper's tables and supplementary files (Rummagene). Names were converted to human gene symbols, whatever the organism studied; row order is not kept.

Column: 280_2016_3050_MOESM1_ESM.docx-0-Supplementary_data_1_Selected_polymorphisms_in_genes_involved_in_the_absorption_and_metabolism_of_everolimus
Caption: Supplementary material 1 (DOCX 17 kb)
Genes (5): ABCB1, CYP2C8, CYP3A4, CYP3A5, NR1I2
